Gene lists read by software from the paper's tables and supplementary files (Rummagene). Names were converted to human gene symbols, whatever the organism studied; row order is not kept.

Genes (5): CA9 DSG2 HOXA1 MMP1 SERPINB3
Column: 12935_2020_Article_1292.nxml--Gene
Caption: DEA of prognosis-related genes identified 24 upregulated genes and **1**  The up-regulated genes in early-stage CC tissue compared with ANT, correlated with unfavorable prognosisDSG2MMP1CA9HOXA1SERPINB3

Paper: PMC7268232
